Paper: PMC6604281
Gene lists read by software from the paper's tables and supplementary files (Rummagene). Names were converted to human gene symbols, whatever the organism studied; row order is not kept.

Column: 12859_2019_2969_MOESM2_ESM.docx-0-SYMBOL; 12859_2019_2969_MOESM2_ESM.docx-0-ENSEMBL_ID
Caption: pathway (hsa03460). However, among the 54 genes present in the pathway (see Additional File **2**)  Table S2. Genes in the KEGG FA pathway (hsa03460). First column: gene name; second column: KEGG ID; third column: gene symbol; fourth column: ENSEMBL ID; fifth column: OMIM ID. (DOCX 19 kb)
Genes (54): RPA2, ERCC4, ATR, CENPS-CORT, POLN, REV3L, BRCA1, FANCL, FANCA, FANCM, SLX4, RPA3, ERCC1, RPA4, FANCG, TOP3A, FAAP24, UBE2T, CENPS, POLI, FAN1, TOP3B, FANCD2, WDR48, PALB2, TELO2, FANCF, RPA1, BRIP1, SLX1B, RMI1, CENPX, POLH, MLH1, BLM, REV1, PMS2, FANCE, RMI2, ATRIP, RAD51, BRCA2, USP1, SLX1A, EME1, RAD51C, FANCI, FAAP100, FANCB, EME2, POLK, HES1, MUS81, FANCC

Column: 12859_2019_2969_MOESM1_ESM.xls-Sheet1-Unnamed_1
Caption: finally trigger, from six different circuits, cell functionalities related with DNA repair (see Fig. **1**)  Table S1. All gene drug targets studied obtained from DrugBank database version 5.1.2, ranked by their relevance obtained from MORF modelling. First column: gene name; second column: gene symbol: third column: Entrez ID; fourth column: relevance; fifth column: DrugBank ID of the drugs targeting the gene. (XLS 200 kb)
Genes (965): POLA1, NMT2, AVPR2, HSP90AA1, PGM1, CXCL10, HTR3A, CSF2RA, IL10, NRP1, CACNA1E, KCNMA1, C1S, LYZ, PLA2G4A, TF, PTPRB, NR1H2, AHR, FCER1A, EZH2, CFD, MYL6B, MAPK14, DHFR, EPCAM, DAO, IKBKB, C5, CYP51A1, GSTM1, TOP2A, RAB5A, PTGS2, APP, GCSH, TUBB, GAPDHS, CETP, FOLR1, DPEP1, MMP8, ITGA2B, PLA2G10, SERPINB5, PTGER3, PRDX2, IMPDH1, SLC16A3, GART, TERT, CD38, ALDOA, CYP24A1, HEXB, CHRM4, PGD, CACNA2D1, VCAM1, BDKRB2, ADCY2, FCER2, ACADM, CHRNB2, PRKACA, HTR7, SOAT1, PPP2R5C, FBP1, CYP2A6, TNFRSF1A, SERPING1, TPMT, HSP90B1, ACVR2A, NDUFV3, MASP2, MMP11, KCNA1, PNMT, KYNU, FGF2, CYP19A1, ABAT, TFPI, MGMT, KCNJ8, TUB, GUCY1A2, CHRM2, FOLR2, SCN9A, UGDH, CSNK1G2, SULT2B1, DYRK1A, NFKB1, SAT1, RRM2, KRAS, BCL2, TFRC, CTSK, CDK2, S100B, HTR1A, MAN2A1, ABO, PDGFRB, ODC1, FADS1, SCN5A, CYP1A2, TNFSF11, KIT, TEK, BCR, UNG, PCK1, PSPH, EPHX2, SLC6A3, RPE65, MTF1, OPRK1, CNR2, PRKCD, PTPN1, CYP11B1, PDE4A, ATIC, GUK1, KYAT1, IL5RA, GCDH, NFKBIA, OPRM1, SIGMAR1, CACNA1G, SLC8A1, TH, CCL11, SERPINA1, SERPIND1, CACNB1, RPSA, ESR1, GRIK1, IDE, TUBA4A, SULT2A1, TRDMT1, TPO, LDHA, PPARD, ALAD, CBR1, MAP3K1, HSD17B1, CYTH3, PLAT, ERN1, CRH, CDH5, IVD, INPP5B, TYMS, PDK2, GHR, HBA1, LTF, ABCC2, AVPR1B, HTR2A, TXNRD1, HBB, NOS2, NPY2R, RARG, ENPP1, TNF, ERBB2, DRD1, REN, ADRB2, CENPE, PIK3CD, CACNG1, PTH, MAPK10, GRIN2B, AMY1A, PSMA1, C1R, GMDS, ADRA2A, PNLIP, OAS1, ADH1C, SCNN1G, CACNA1F, PTK2B, DGKG, AKT2, VWF, RPIA, HPD, CLC, PRKCE, WAS, KCNE1, AGTR1, F7, PDXK, IL11RA, PIN1, RXRA, CAPNS1, CALCRL, GSK3B, MAPK12, PKM, HSF1, GSTA1, GABRA2, BLVRB, PRSS1, HRH2, HCAR3, IL5, NAMPT, HIF1A, ADORA2B, SNAP25, GHSR, DAPK3, SCGB1A1, NR3C2, TLR2, MTOR, PAPSS1, NPEPPS, F8, BCAT1, TPSAB1, ACE, TUBB3, GOT2, APCS, GRIA1, IGF2R, PTGR1, ESR2, ACOX1, PDE3B, ALB, MT-CO1, LTB4R, DPP4, COL1A1, SGK1, IL1R1, CEACAM1, IDH3A, BDNF, CPB1, TNK2, SERPINE1, MMP10, ADRB3, FGFR1, PDGFRA, ACTG1, CTSV, ACP3, F9, CD40LG, ACAA1, NR5A1, CS, IL17A, BRAF, CSNK2A1, PTH1R, ALDH2, CDC42, CA3, CLK1, RPL37, PDE4D, PIK3R1, PRSS3, PRKAR1A, NNT, NME1, CFTR, UQCRC1, F10, NSF, NR1D1, CTSS, CMA1, HPGDS, RARB, ATP2A2, MED1, ADH1A, ALPL, DRD2, PDE5A, CCKAR, ANXA5, AOC3, ADH1B, PLIN3, BHMT, KEAP1, KDR, KCNJ1, SF3B1, STS, HSD11B1, CKM, PIK3CG, CREB1, CMPK1, CTSG, APOH, VEGFA, KIF11, AKT1, F5, S100A12, F2R, MAPK1, OPRD1, CASP7, FGA, CAPN3, EPOR, TAT, TRAPPC6A, EPHB4, SLC5A5, GRM1, NOS1, MAT1A, CELA2A, PDE1A, IFNAR1, SULT1E1, CAMLG, KCNQ2, TUBB4B, TNNC2, SSTR2, OXTR, BMPR2, IL6, CTSL, CDK6, CPN1, PDE2A, TOP1, RAF1, SLC12A1, EGFR, UMPS, IFNG, PDE9A, IMPDH2, ITGB3, LTA4H, CDK4, BAG1, CHRNA7, NCOA2, SLC1A5, GABRA3, NR1I3, CD40, ARG1, PSAP, MAPK3, CRYM, MTNR1A, F3, ATP6V1C1, KLK1, GNAS, CHEK2, FGFR2, DTYMK, LGALS3, HK1, AMT, RHO, AKR1B10, DRD3, HSD17B10, WARS1, CCKBR, MPG, ARSA, FOLH1, HMGCR, AKR1B1, IL2RB, LAP3, VDR, TNNC1, PGR, SUOX, FAAH, FNTB, SOD1, LARS2, NPY, FAH, CD44, PLA2G7, CCR9, SDHA, FECH, PTGER4, CPD, F2, PDE4B, ASL, PDCD1, TGFB1, LPL, ACTA1, TSHR, NPR1, NGF, GLIPR1, CYP2C9, AKR1C2, P2RX4, GNMT, BCL2L1, PNP, MTAP, NR1D2, FGF4, CHIT1, HSPB1, LCT, ZFY, AR, LSM6, GLRA3, CD2, CAPN1, IFNA2, LHCGR, ADAM9, SRC, PFN1, FSHR, KAT2B, PLCD1, CSNK2A2, MDM2, AFDN, MAOA, MME, SHBG, CTLA4, GSTP1, CA2, GLA, MAPK9, GSTM2, IFNAR2, GAMT, GCLM, AURKA, ABCA1, CTRB1, PSMA7, CA6, CHRNA3, AKR1C1, HGF, CACNA1C, HSP90AB1, CYP2B6, PTPRS, NR1H3, CSF2RB, CLPS, ADCYAP1, BACE1, LCN2, GLRA1, FABP6, RRM1, MC1R, PROC, PRDX5, GRB2, MTR, EDNRA, SYK, HRAS, TPH1, DAPK1, HDC, GABRB2, GRIK2, FTL, SLC6A1, FKBP1A, VAMP2, TRHR, PDE3A, CALCR, CYB5A, DHODH, GLP2R, MAP2, PGK1, TNFRSF8, IDH1, KCNK3, PFKFB1, P4HA2, FXYD2, GABRR1, CYTH2, NQO2, PSMB5, P2RY2, TNFRSF10B, PTPN11, SQLE, ANXA1, METAP2, NCOA1, SLC5A2, GGPS1, SLC7A1, CHRNA2, KCNJ11, EGF, GRIN1, MBL2, SOD2, PTAFR, PLD1, CFB, TYMP, RORA, PAH, RNASE4, CXCL12, PARP1, PLA2G2A, YWHAE, SCN4A, ARF1, PAPOLA, PRSS8, DNTT, IL4, TNFRSF9, CTSD, AGXT, CCR2, AANAT, ENO3, PYGL, ADORA1, ABCB1, PPARG, CPA1, SLC2A2, LEPR, CCR5, SLC9A1, APRT, ROCK1, FHIT, LDLR, INS, PDPK1, ESRRG, MAPKAPK2, FURIN, AGT, FCER1G, SCNN1A, CDK7, ADORA2A, MGAM, TYR, RNASE3, XIAP, CHEK1, MAP3K9, GP1BA, RNGTT, GUCY2C, TP53, KLK6, PRKCA, PTGER2, FLT3, EEF2, RXRB, CRAT, ABCC8, HMGCS1, C3, NFKB2, MC2R, GAA, PLAUR, GPNMB, PDK4, GHRHR, KCNQ1, DCK, MS4A1, LSS, F11, SDHC, JAK1, GAPDH, BCHE, GBA1, CES1, PRKCB, ACP1, CRHR1, PCCB, GALE, EIF4E, DECR1, NR1I2, ALPG, ART1, F13B, AMY2B, CDK1, MLNR, CYC1, GSR, KRT2, QPCT, PDE7A, HTR4, PPP1CA, SULT1A1, GNRHR, PRKAR2A, ACVR1, CTSB, DDC, EDNRB, GLUD1, ABL2, CD86, PREP, PLA2G1B, MSLN, CYP26A1, IGF1, GRM2, HMOX1, PKIA, CAMP, ASS1, CA9, FGFR3, S1PR1, CTSH, PFN2, F12, CKS1B, SSTR1, SLC6A4, SLC18A2, CD1A, GRIA2, MGST3, SLC25A4, LIPF, DNMT1, ADAM10, CHRM3, CSF3R, ATP1A1, SORD, PLA2G6, SLC2A1, GSTA3, GSTA2, TACR1, MAP2K1, CTPS1, AMY2A, MMP13, SMS, GCK, ANTXR2, EPHA7, HTR1D, SPR, ADH5, HTR6, AVPR1A, KRT7, GATM, ECHS1, PIK3CA, ATP2A1, SCN2A, INSR, CASP1, MIF, AKR1D1, CACNA1S, CD22, ACHE, ATP4A, GABRB3, GPER1, HPN, IL12B, ENOX2, JAK3, GNPDA1, LCK, ATP5F1A, ALOX5, PTGS1, ABCC9, LGALS7, GRIN2D, NPY4R, CDK5, MAPK8, TACR3, CD52, MET, MB, GLP1R, HADH, CASR, YARS1, ECE1, IDH2, ITGAL, HPRT1, ITGA4, CPS1, TACR2, PDK1, F13A1, FCGR1A, MAOB, FDPS, GLO1, OXCT1, PPP3R1, NEK2, ELANE, ABL1, ADSS2, CYP3A4, DUT, GCAT, OTC, IMPA1, FNTA, PPT1, FN1, CDA, MMP3, BIRC5, HDAC1, SLC10A2, MMP1, MSTN, BPI, HCK, CLCN2, SERPINC1, CAMK2B, CA1, CHRNA4, HCRTR1, PPIA, HTR1B, LIG1, CACNA1B, RARA, IFNGR1, CHD1, IL13, POLA2, MT-ND5, UBE2D2, SMO, S100A13, PTGIR, HMGCL, HRH1, ADRB1, CYCS, PDGFB, AMD1, ACACB, ADAM17, OAT, CTH, ADA, PLG, EDN1, THRB, WEE1, DRD5, G6PD, GSTM4, BCAT2, KAT5, CHRM1, PAEP, CYP2C18, EEA1, PTGER1, UPP1, IL2RA, NTRK1, TPI1, AKR1C3, PAM, DPYD, MMP2, BTK, HSD17B4, SCTR, ADRA2C, NOS3, THRA, GCGR, CSF1R, ACO2, ME2, CCNA2, KCNA4, VDAC2, CYP17A1, KLKB1, GABRA1, IL6R, IGF1R, CALCA, MMP7, PLK1, AIFM1, PIM1, PYGM, ESRRA, TGFBR1, HS3ST1, CASP3, POLB, ACTA2, GOT1, CD80, CREBBP, TLR4, KLK7, DHPS, MPL, TBXA2R, SCN1A, HTR2B, TBXAS1, ALOX5AP, GPI, ARPC1B, SKP1, IL4R, PTGIS, MTHFD1, MT-CYB, FLT1, ADK, HINT1, TUBA3C, HTR2C, FDFT1, XDH, CASP8, COMT, CYP2C8, CD1D, METAP1, SLC6A2, HNF4A, CXCR4, SHMT1, RNASE1, M6PR, GRM5, SST, SERPINA5, MTTP, HNMT, PPP1CC, RYR1, ALOX15, CAMK2G, B4GALT1, CRP, CBS, GM2A, MMP9, GSS, GAST, BST1, NR3C1, ATP6V1A, SLC12A3, EPRS1, TTR, UGCG, ARF6, PTK2, PLAU, CD4, AHCY, IMPA2, ADRA1A, B4GALT3, CXCL8, CPT1A, UROD, CNR1, BDKRB1, FGF1, CD3D, IL2, CYP1A1, NQO1, TSPO, PITPNA, IL1B, HDAC4, GP9, JAK2, GGCX, CD19, RAB8B, CD33, PTGFR, HAGH, ACTN1, KCNH2, PPARA

Column: 12859_2019_Article_2969.nxml--ENSEMBL_ID
Caption: The FA pathway (hsa03**4**)  Fanconi Anemia ORPHANET (ORPHA:84) database affected genesENSG00000183161ENSG00000158169ENSG00000139618ENSG00000012048ENSG00000112039ENSG00000051180ENSG00000144554ENSG00000187790ENSG00000108384ENSG00000077152ENSG00000181544ENSG00000221829ENSG00000140525ENSG00000115392ENSG00000083093ENSG00000188827ENSG00000168411ENSG00000136492ENSG00000175595ENSG00000116670ENSG00000196584ENSG00000187741
Genes (22): BRIP1, MAD2L2, RAD51C, FANCL, UBE2T, XRCC2, PALB2, BRCA1, SLX4, ERCC4, FANCI, FANCC, FANCM, BRCA2, FANCA, FANCF, FANCE, FANCG, FANCD2, RFWD3, RAD51, FANCB
